Paper: PMC9037090
Gene lists read by software from the paper's tables and supplementary files (Rummagene). Names were converted to human gene symbols, whatever the organism studied; row order is not kept.

Column: Table_1.xls-Table_S3-PEA_analysis_Longitudinal_results_of_each_group_of_participants_in_comparison_to_their_baseline_before_infection
Caption: Click here for additional data file
Genes (5): MMP10, CXCL5, CCL23, IL17C, FGF19

Column: Table_1.xls-Table_S4-Unnamed_1
Caption: Click here for additional data file
Genes (6): TGFA, FGF23, CCL23, IL17C, MMP1, IL33
